Paper: PMC4344511
Gene lists read by software from the paper's tables and supplementary files (Rummagene). Names were converted to human gene symbols, whatever the organism studied; row order is not kept.

Column: supp_gkv074_nar-03155-n-2014-File008.pdf-19-Unnamed_1
Caption: SUPPLEMENTARY DATA
Genes (6): CHMP4B TNFRSF10B NEIL2 ACTL6A BCL2L1 POFUT1

Column: supp_gkv074_nar-03155-n-2014-File008.pdf-21-Unnamed_10
Caption: SUPPLEMENTARY DATA
Genes (5): TJP1 MRPS22 FGFR2 ALCAM PIK3CB

Column: supp_gkv074_nar-03155-n-2014-File008.pdf-27-Gene
Caption: SUPPLEMENTARY DATA
Genes (40): EEF1AKMT3 CHCHD2 MLLT3 AVIL TSFM B4GALNT1 KIT CHIC2 METTL1 CCT6A CYP27B1 PIP4K2C PIK3C2B CDKN2B MRPS17 CTDSP2 DCTN2 CDKN2A MTAP MDM4 ELAVL2 EGFR NF1 NIPSNAP2 RB1 PHKG1 LANCL2 PDGFRA KLHL9 CDK4 SEC61G GLI1 DTX3 PTEN PSPH DDIT3 MBD6 RYR3 OS9 KIF5A

Column: supp_gkv074_nar-03155-n-2014-File008.pdf-28-Gene
Caption: SUPPLEMENTARY DATA
Genes (18): TSPAN31 PIK3C2B CDKN2A OS9 PTEN CTDSP2 MDM4 CDK4 PDGFRA AVIL RB1 KIF5A DCTN2 EGFR PHKG1 METTL1 DDIT3 KIT

Column: supp_gkv074_nar-03155-n-2014-File009.xls-OV-Supplementary_Table_S3_The_member_genes_in_core_modules_and_their_dysregulated_genes_in_OV
Caption: SUPPLEMENTARY DATA
Genes (212): BTG2 PRKRA SORBS3 NBN MAPK14 MPL CCNB1 TGS1 XRCC1 TUBB STK39 OPTN GSK3A DMTN PTBP1 ZNF148 IL27RA SIN3B SPINT2 CDC37 H3-3A RXRB TAF4 AKAP8L HIPK3 THOP1 NCOA3 UBA52 SOX18 CENPB CUL5 TP53BP2 TLE5 KCNA5 FGFR2 SERTAD2 PIAS4 CSNK1A1 CREM SS18 NDRG1 ASH2L NUP85 FBXO11 DCLRE1C EPS15 SDC4 RHEB PTN ITPR2 MED4 CEBPG CD4 PLXNA1 RAD17 PLEKHF2 LMNB2 MRPS22 SF3B4 PPP1CA CSN3 COPS5 MAP3K1 RBCK1 CSNK2B NCKAP1 PRPF6 USF2 ATAD2 PLPP3 SND1 FKBP4 ZHX2 IQGAP1 VPS72 LUC7L2 SNRPB CCNH DSP IPO13 DPPA4 PLAG1 XPO7 NELFCD ING2 CBX8 SUMO2 AQP4 BICD1 KPNA6 KLHL27 PHC1 LMNA KMT2A NAB1 SH3BP2 CNOT3 HOXB7 PLAUR PPP1CB DCUN1D1 ETV6 CKS1B SRF TJP1 TAF2 ENO2 SS18L1 FHL3 PRMT5 CUL1 LSM1 SOCS5 PSG9 RPL18A YWHAB NEDD9 EEF1D GTF3C3 RAD52 RECQL5 NFE2L2 IFNA8 MYBL1 IGF1R POGZ GABARAPL1 DLG1 DPYSL2 EEF1E1 YWHAZ RPL8 IL1RAP PUF60 RNF4 STAU1 CAPN2 PDCD5 GORASP2 GTF2E1 DVL3 SMARCD3 CASP8 H3-3B KLC1 BIRC2 RGL2 PTMS HNRNPL EIF5 LSM4 MKNK1 PAXIP1 E2F3 MDM2 ASCC2 BCR MXD4 BCL11A CCND3 EEF2 CCDC88A RPN1 RAB13 RAB3D CHGB STAM DUSP22 CDKN1A SMARCA4 HSP90AA1 BAG4 ZNF639 ACTL6A RPL28 SLA LDHB YBX3 ITPKB ARID3A NFYC STK11 ALCAM MCM3 WWTR1 RNF139 TCOF1 GAK ING4 SNIP1 YJU2B ENTR1 THOC1 HSP90AB1 MDC1 FURIN POLR2K THOC7 TRIO HIVEP1 PIK3CB AKAP13 CSE1L RBBP8 BMI1 RORC CDKN1B ATP5F1C MEF2D TAF9 TRIM27 MED21

Column: supp_gkv074_nar-03155-n-2014-File009.xls-HNSC-Supplementary_Table_S8_The_member_genes_iin_core_modules_and_their_dysregulated_genes_in_HNSC
Caption: SUPPLEMENTARY DATA
Genes (208): STK11IP ATF2 TP53 AIP DCUN1D1 PPP1R3A GSK3B PACS1 PIP YWHAZ ACTA2 CUL5 GSTP1 BCL2 SUB1 NEIL2 MYOCD KPNA2 COPS6 RBBP8 HIPK1 HOXD10 NFATC2 SERPINB2 ING4 MAPKAPK2 BRMS1 MEN1 NFATC1 SMURF1 CUX2 SF3B2 PECR RNF139 IFNA8 POLR3F MAD1L1 TAF4B ETV5 ZNF451 MCM2 PDHX RBM4 JPH3 MBP SORBS3 EEF1D COPS8 UBR5 HSPD1 PTP4A1 MDM2 PARD6G SKIL CUL3 PPP1R2 ZFP36 ACTL6A MNDA PPP1CA ATR DYNC1I1 CBFA2T2 STK11 RPS6KA4 THAP12 CIRSR DYRK2 KLF5 HSPE1 ZNF250 ZNHIT1 PARP2 CXXC1 AGFG1 ACTN2 CDKN2A KPNA1 P2RY2 EBF1 TUBA4A CUX1 PSMD4 RPL30 AJUBA ZNF148 STAG1 JAK2 MBD2 TRIP13 GLS FGFR1 ETV1 USF1 CABIN1 LEMD3 MAP3K13 ZNF639 KIF1A GATA4 CCT6A HOXD13 TFDP2 TRRAP MECOM COPS7A SENP2 TRIM59 NFE2L2 USP37 PTEN FCGR2B FKBP4 ISL1 FBN2 RAPGEF2 TAF6 LY6E RUVBL1 VCP TXNL1 FAM162A YAP1 ARNT NFRKB PSMC4 RAD52 FOXL2 PAFAH1B2 COP1 C7 PCYT1A RNF25 PAK2 EIF2B5 HNRNPC EIF4EBP1 MLF1 SIK3 ACTB KCNN2 PLSCR1 ZXDC FBN1 ECT2 HRAS AKAP9 NOTCH1 GTF2E1 HSF1 SP3 GRIK2 UBE2R2 UBE2E3 HIRA DVL3 MCM7 PRKCI CNOT7 PSMC2 BRF2 CDKN2B CEP70 PTK2 CDK6 NRAS MBD4 NOLC1 GTF3C3 UBE2L3 SS18 DDX20 ENOX1 TOPBP1 BCL6 TM4SF1 PBX1 EID2 NUCLEOLIN PEX19 TNFRSF1A ZNF74 CNOT9 GRK2 BARD1 DNAJB2 MRPS22 ARPC5 BCAS2 NDRG1 TBK1 HES1 RPS3 NSD1 GRIP1 KAT5 TP63 MTFR1 PRKRA KDM5A CCND1 FOSL1 PDGFC KAT6A EIF1AD HR HBP1 EGFR

Column: supp_gkv074_nar-03155-n-2014-File009.xls-LUAD-Supplementary_Table_S6_The_member_genes_in_core_modules_and_their_dysregulated_genes_in_LUAD
Caption: SUPPLEMENTARY DATA
Genes (118): E2F5 TRIO CSPG4 IGSF21 FABP4 TAF4 PTN MEF2D NLK CDK4 EIF4EBP1 CDKN2AIP CNOT7 MED23 KLF4 RAB25 GNA13 CXXC1 CDK14 MCL1 ATAD2 MYC H3-3B MBP MDM2 ARNT ZHX1 KPNA2 EID2 POLR2K SUMO2 RPL30 THEM4 SERTAD3 SLC25A4 ING2 CCAR2 PARD3 TAF6 RAP1B NDUFS6 EGFR PRKAR1A GPS2 PIP CCNE1 SNAPIN ZMYM2 SKP2 SMAD4 CDH16 WRN WDR62 ADAM15 UBA2 TBP PTPN22 SMARCA2 UBR5 SHC1 MBD1 RASA1 NEDD8 TCL1A TLR2 HR NFKBIA PNRC1 HSF1 SF3B4 HDGF CDT1 H2BC26 SNAP25 SATB2 HGS PPP2R2A PSMD4 ADCY5 USF2 MED21 DNAJC5 SCAMP3 SGSM2 CD2 PTK2 CBFA2T3 HIPK1 PSMD8 SHPRH SUB1 CHMP1A CEBPG POGZ ZBTB16 INTS10 RET THAP8 IRF2 KDM5B CDKN2A ZNF423 BRF2 EFNA1 YWHAZ RIPK2 EEF2 APPBP2 BRIP1 DEDD KLK2 TPM3 TJP1 SETDB1 USF1 SUMO4 RAD50 DAP3

Column: supp_gkv074_nar-03155-n-2014-File009.xls-CESC-Supplementary_Table_S5_The_member_genes_in_core_module_and_their_dysregulated_genes_in_CESC
Caption: SUPPLEMENTARY DATA
Genes (30): DIS3L2 FLI1 COPS8 NEIL2 EIF2B5 GTF2E1 NCOA6 TNFRSF10B KMT2A CDK5RAP1 PAK2 ACTL6A ITCH E2F1 FARP2 RBP1 GATA4 POFUT1 CHEK1 COX17 KPNA1 ETS1 BCL2L1 RFC4 STK25 PTMA CHMP4B NECAB3 NUCLEOLIN GSK3B

Column: supp_gkv074_nar-03155-n-2014-File009.xls-BRCA-Supplementary_Table_S4_The_member_genes_in_core_modules_and_their_dysregulated_genes_in_BRCA
Caption: SUPPLEMENTARY DATA
Genes (9): PRKAR1A AIP HNRNPU THRA TP53BP2 HSF1 PARP1 IKBKB GAB2

Column: supp_gkv074_nar-03155-n-2014-File009.xls-PRAD-Supplementary_Table_S7_The_member_genes_in_core_modules_and_their_dysregulated_genes_in_PRAD
Caption: SUPPLEMENTARY DATA
Genes (142): VHL CHD3 CBFA2T3 DUSP3 KPNA3 GOPC SERPINB2 TAF9 TP53 DHFR GTF2E2 PSMD7 HEXIM2 ERCC3 EEF1A1 ERG ATN1 MAP4K3 CDH15 GPS2 AHSG MYCBP2 TANK CFDP1 PTMS CCNB1 RB1 RAB4A SEC13 SENP3 RYBP NKX2-3 GABRR2 WRN FOXO1 JMY CDK7 ASF1A ACTA2 H2BC26 PIK3R1 ETV6 GCSH CHN1 GTF2F2 H2AC25 STAMBPL1 PTPN4 MAF STRAP SP3 FOXO3 CUEDC2 SHBG DUSP16 RXRG KAT2A UBTF STAT5B BORA NOL3 NOLC1 BCAR1 CHMP1A MAP3K7 JAK1 CHEK2 TADA3 SLC2A4 NFE2L2 PELP1 MMS19 PARP1 BDP1 ARHGEF15 HMGN1 KLF5 ING4 SLC25A11 PTEN POLR2A PDE4D CCNT2 BCL2L11 ETS2 CDT1 HDAC2 ITGA6 GLRX NEIL2 FAM135B YBX3 GAPDH PSMC3IP PDCD11 SENP6 TP53BP1 POLR1B NUFIP1 TUBG1 HEXIM1 ZEB2 PAK6 GABRR1 SNCG ANKRD11 SCAMP1 FRAT2 BRCA1 GPBP1 STK39 SAP130 GSTO1 ZDHHC16 ZBTB16 ELF1 FANCD2 CCNH BMF DUSP4 THAP11 FRAT1 CDC27 PER1 CHD1 SOS1 FRK NFKB2 SMAD4 PRPF8 WWOX IRAK1BP1 MAPT FGF6 IQGAP2 MYBBP1A PNRC1 POLR2D SUPT20H PHB2 BANP CAMK1
